Paper: PMC12584878
Gene lists read by software from the paper's tables and supplementary files (Rummagene). Names were converted to human gene symbols, whatever the organism studied; row order is not kept.

Column: jem_20242353_datas1.xlsx-Data_S1-top_100_DEGs_valves-Unnamed_0
Genes (99): ANGPT2 SLC41A1 KCNJ2 APOD NEO1 OAF CD24 TANC2 SV2C SLPI OAZ1 IGFBP2 ADAMTS1 CTSH TGFBR3 ARL15 OSBPL1A RCSD1 SCG3 ITIH5 ACKR3 ARHGAP10 SCN3A DCDC2C ENOX1 MPP7 LYPD6 DPP4 DSEL PCLO SCARA3 LDB2 STC1 HDAC9 EPHX1 RCAN1 EPB41 PIK3R3 ID3 TMTC1 LUM GIMAP7 FOXC2 TLL1 FGL2 FSTL1 MDK ELMO1 ADGRF5 CCND1 CALM1 SESN3 MFAP4 TNXB SYNE1 HBA1 ADM CLU DEPP1 CYP1B1 TXNIP MGP COL12A1 CHAD CFH FST GJA4 FABP4 CD9 SEMA3D NUDT9 HBA2 HGF ADAMTS9 PCCA CCSER1 CBLB PDXK HS6ST3 TSPAN5 IL20RA TSHZ2 KCNT2 CAV1 PALMD CALCOCO2 MME MRPS6 ADAMTS6 NR2F1 LYSMD2 SERPINB1 DEGS2 IRX3 DIPK2B CCDC3 C1orf21 GRP AKR1C1

Column: jem_20242353_datas4.xlsx-Marker_list_for_pathway_analyse-Unnamed_21
Genes (50): PKHD1L1 ST6GALNAC3 SIK3 UTRN RALGAPA2 ZFAND3 DST ASAP1 ZBTB20 EFNA5 SAMD4A MMRN1 MAGI1 TSHZ2 ZSWIM6 PDE4D RELN PEAK1 SPTBN1 TRIO AUTS2 MACF1 CD36 TTN VAV3 HECW2 CNKSR3 JMJD1C PLXDC2 FOXO1 PTPRM ZNF521 ARL15 STOX2 RHOJ ZFPM2 AKAP12 DOCK5 NKTR FBXL7 NFAT5 SYNE1 ELMO1 ARHGAP26 PHLDB2 NRG3 KALRN LRMDA PPFIBP1 FNDC3B

Column: jem_20242353_datas5.xlsx-Selected_DEG_downstream_valves-Unnamed_7
Genes (50): CHAD IL20RA CALCOCO2 GJA4 APOD RCSD1 PDXK DEGS2 IGFBP2 DSEL EPB41 SERPINB1 SLPI LYSMD2 SCG3 SCARA3 FST NR2F1 PCLO ADGRF5 TGFBR3 CA8 NUDT9 TXNIP OTULINL ID3 TSPAN5 PROCR ANGPT2 KCNT2 COL12A1 LYPD6 DEPP1 SV2C ADM MME DUSP2 HBA1 HGF EDNRB GIMAP7 HBA2 PLA2R1 CCSER1 CFH DDX10 FOXC2 LUM CLU OAZ1

Column: jem_20242353_datas5.xlsx-Selected_DEG_upstream_valves-Unnamed_7
Genes (49): MGP OSBPL1A MFAP4 ARHGAP10 ADAMTS9 OAF MRPS6 CCND1 ADAMTS6 GRP SEMA3D MPP7 ARL15 NEO1 SLC41A1 CAV1 FSTL1 CTSH FGL2 MDK TLL1 CD24 SYNE1 IRX3 ELMO1 AKR1C1 STC1 SCN3A C1orf21 CYP1B1 SESN3 ENOX1 TANC2 FABP4 DPP4 DCDC2C CD9 TNXB ADAMTS1 CALM1 RCAN1 HS6ST3 KCNJ2 HDAC9 ACKR3 LDB2 PIK3R3 TSHZ2 CBLB
